Paper: PMC12819912
Gene lists read by software from the paper's tables and supplementary files (Rummagene). Names were converted to human gene symbols, whatever the organism studied; row order is not kept.

Column: PD-46-46-s001.docx-5-Gene
Genes (24): ACTG2, ALG12, CDKN1C, CEP290, COL1A1, COL1A2, COL2A1, CPLANE1, DCC, FLNA, GATA6, GLDN, IRF6, KMT2D, L1CAM, NEB, P3H1, PKD1, POLG, RYR1, SMARCA4, TMEM231, TMEM67, TSC2
